Paper: PMC1995610
Source: Rummagene, which extracts columns of genes from supplementary tables. Genes are given as human symbols even where the study used another organism, and not in the table's order.

Column: 1471-2350-8-S1-S16.nxml--Gene
Caption: a strategy different from prioritizing SNPs based solely on small p-values. This approach yielded 20**3**  Forty two (42) SNPs associated with (FPG, HbA1c, and tFPG) OR (fasting insulin, HOMA-IR, and ISI_0-120) OR (any two of either) AND incident DMLOC387882SLC5A7HMBOX1RASGEF1ASLC13A1CD47PDE4BCPNE4RBM19FLJ32745AB051533IMMTTOP1CPLX2ZPBPDLGAP2PPP3CABX537758WACA2BP1PHLPPCSPG6NUDT12SLC44A3TAS2R16SLC9A9RBM18
Genes (23): CD47, CPLX2, CPNE4, DLGAP2, HMBOX1, IMMT, NUDT12, PDE4B, PHLPP1, PPP3CA, RASGEF1A, RBFOX1, RBM18, RBM19, SLC13A1, SLC44A3, SLC5A7, SLC9A9, SMC3, TAS2R16, TOP1, WAC, ZPBP
